Paper: PMC5387052
Gene lists read by software from the paper's tables and supplementary files (Rummagene). Names were converted to human gene symbols, whatever the organism studied; row order is not kept.

Column: fimmu-08-00390.nxml--Viral_effector
Caption: The effects of HSV-**1**  Overview of known suppression mechanisms for NKG2D ligands by HHVs?ULBP1ULBP2ULBP3miR-BART2-5pmiR-UL112MICBULBP6MICAMICA*008U21K5
Genes (7): ULBP2, ULBP1, ULBP3, MICA, KRT5, RAET1L, MICB
